Paper: PMC9929559 (part 2 of 6)
Source: Rummagene, which extracts columns of genes from supplementary tables. Genes are given as human symbols even where the study used another organism, and not in the table's order.

Column: NIHMS1870531-supplement-8.xlsx-YoungIPA-Unnamed_40
Caption: as AMPK, PI3K/AKT, and unfolded protein response lost rhythmicity with age (Figure 5A and **Table S6**)
Genes (16): MAP3K6, MAPK12, PDE9A, PIK3R2, PPP2R3A, PTGER3, PTPDC1, RAC1, RORC, SMARCA2, SMO, STXBP4, TFRC, TSHR, USP33, ZBTB14

Column: NIHMS1870531-supplement-8.xlsx-YoungIPA-Unnamed_41
Caption: as AMPK, PI3K/AKT, and unfolded protein response lost rhythmicity with age (Figure 5A and **Table S6**)
Genes (13): MAPK12, MAPK14, PIK3C3, PIP4K2C, PPP2R5E, PTPN3, RAC1, RASD2, SMARCA4, SOS2, SYT11, TRADD, USP38

Column: NIHMS1870531-supplement-8.xlsx-YoungIPA-Unnamed_42
Caption: as AMPK, PI3K/AKT, and unfolded protein response lost rhythmicity with age (Figure 5A and **Table S6**)
Genes (12): MAPK14, NBN, PIK3R2, PLA2G12A, PRKACB, RASD2, ROBO3, SOS2, SYT14, TP53, USP46, WNT5B

Column: NIHMS1870531-supplement-8.xlsx-YoungIPA-Unnamed_43
Caption: as AMPK, PI3K/AKT, and unfolded protein response lost rhythmicity with age (Figure 5A and **Table S6**)
Genes (12): MPPE1, NCSTN, PLA2G5, PLCB1, PRKAG3, PTPRK, SEMA3G, SMO, SYT3, TAF1, USP47, WNT5B

Column: NIHMS1870531-supplement-8.xlsx-YoungIPA-Unnamed_44
Caption: as AMPK, PI3K/AKT, and unfolded protein response lost rhythmicity with age (Figure 5A and **Table S6**)
Genes (10): MYLK3, PIK3C3, PLA2G6, PLCL2, PRKAR2B, PTPRU, SEMA4A, SOS2, TAF9B, THBS4

Column: NIHMS1870531-supplement-8.xlsx-YoungIPA-Unnamed_45
Caption: as AMPK, PI3K/AKT, and unfolded protein response lost rhythmicity with age (Figure 5A and **Table S6**)
Genes (10): NFATC3, PIK3R2, PLD1, PRKACB, SEMA4C, SLC2A4, SMO, TP53, TSC22D3, WASF1

Column: NIHMS1870531-supplement-8.xlsx-YoungIPA-Unnamed_46
Caption: as AMPK, PI3K/AKT, and unfolded protein response lost rhythmicity with age (Figure 5A and **Table S6**)
Genes (8): NPR3, PLCB1, PNPLA3, PRKAR2B, SEMA4D, SMARCA2, TNS2, TSHR

Column: NIHMS1870531-supplement-8.xlsx-YoungIPA-Unnamed_47
Caption: as AMPK, PI3K/AKT, and unfolded protein response lost rhythmicity with age (Figure 5A and **Table S6**)
Genes (8): PDE1A, PRKACB, PTEN, PTGER3, SHANK2, SMARCA4, TUBA1C, YWHAQ

Column: NIHMS1870531-supplement-8.xlsx-YoungIPA-Unnamed_48
Caption: as AMPK, PI3K/AKT, and unfolded protein response lost rhythmicity with age (Figure 5A and **Table S6**)
Genes (7): PDE7B, PRKAR2B, PTK2, SLIT2, STRADA, TUBA4A, YWHAZ

Column: NIHMS1870531-supplement-8.xlsx-YoungIPA-Unnamed_49
Caption: as AMPK, PI3K/AKT, and unfolded protein response lost rhythmicity with age (Figure 5A and **Table S6**)
Genes (7): PDE9A, PTK2, RAC1, RASD2, SMO, TBC1D1, TUBA8

Column: NIHMS1870531-supplement-8.xlsx-YoungIPA-Unnamed_50
Caption: as AMPK, PI3K/AKT, and unfolded protein response lost rhythmicity with age (Figure 5A and **Table S6**)
Genes (6): PIK3C3, RAC1, RAPGEF3, SMO, SOS2, TUBB2A

Column: NIHMS1870531-supplement-8.xlsx-YoungIPA-Unnamed_51
Caption: as AMPK, PI3K/AKT, and unfolded protein response lost rhythmicity with age (Figure 5A and **Table S6**)
Genes (6): PIK3R2, RAPGEF3, RASD2, TNFSF10, TUBA1C, TUBB4B

Column: NIHMS1870531-supplement-8.xlsx-YoungIPA-Unnamed_52
Caption: as AMPK, PI3K/AKT, and unfolded protein response lost rhythmicity with age (Figure 5A and **Table S6**)
Genes (5): PLCB1, RASD2, RASGRP1, TNFSF15, TUBA4A

Column: NIHMS1870531-supplement-8.xlsx-YoungIPA-Unnamed_53
Caption: as AMPK, PI3K/AKT, and unfolded protein response lost rhythmicity with age (Figure 5A and **Table S6**)
Genes (5): PREX2, RASGRP1, SMO, TUBA8, WNT5B

Column: NIHMS1870531-supplement-8.xlsx-AgedIPA-Unnamed_4
Caption: as AMPK, PI3K/AKT, and unfolded protein response lost rhythmicity with age (Figure 5A and **Table S6**)
Genes (185): ABCB8, ABRAXAS1, ACACA, ACKR3, ACLY, ACMSD, ACOT11, ACOX3, ACP6, ACSL5, ACTA2, ACVR2B, ADAM22, ADAMTS5, ADIPOQ, ADRA2B, ADRB3, AEBP2, AGPAT2, AGTR1, AHCTF1, AHCYL2, AK4, ALAS1, ALG1, ALK, AMD1, AMT, ANAPC4, AOC3, APEX1, APH1A, APLN, AQP8, ARHGAP22, ARL8B, ATR, AZIN1, AZIN2, BAG3, BAIAP2, BBC3, BBOX1, BDP1, BIK, BMAL1, CALR, CARS2, CAV1, CBLC, CCK, CCNC, CCND1, CD163, CD1D, CDC7, CDH11, CDK18, CDKN1A, CEBPA, CES1, CFD, CKB, CNOT9, CNTFR, COL13A1, COMT, CPLX2, CPSF6, CSGALNACT1, CYP27A1, CYP46A1, CYP4F3, DDC, DDX46, DHRS3, DHTKD1, DNAJB1, DNAJC3, DNM1L, DOLK, DPH6, DUSP9, EDNRB, EFNA1, EGLN3, EIF2B5, ELAVL1, ENTPD5, EPHB3, EPM2A, ERCC5, ERRFI1, ESR1, ETNK2, FABP7, FASN, FDFT1, FGF10, FGFR3, FGFRL1, FMO4, FOXO1, FZD2, GABRA3, GALE, GATM, GCLC, GGT6, GJB2, GLUL, GNAI1, GPT2, GSN, GSR, HEXD, HK2, HNF1A, HNRNPC, HSP90AA1, HSPB1, ICA1, IDI1, IFIT1, IL15RA, IL17RB, INPP5B, IPMK, IRAK2, ITGB6, KCNMA1, KPNA4, L3HYPDH, LTBR, LYVE1, MAF, MAP2K6, MAP3K5, MAPK12, MMP15, MSMO1, MTHFD1, NADSYN1, NAMPT, NCK2, NEK7, NMRK1, NPR2, NR2F6, NT5C2, PARP10, PDCD4, PDGFC, PDSS2, PGK1, PI4K2A, PIK3CA, PLAU, PLCL2, PNP, PNPLA3, PNPLA7, POLR2B, POR, PPOX, PPP1R3C, PRKAR2A, PSMD11, PTGES3, PTPN1, RFC5, RHOBTB1, RORC, RPS6KB2, RSAD2, RUVBL2, SCD, SELENOT, SIGIRR, SLC27A3, SNTA1, SULT1C2, TERF1, TUBA8, XRCC1

Column: NIHMS1870531-supplement-8.xlsx-AgedIPA-Unnamed_5
Caption: as AMPK, PI3K/AKT, and unfolded protein response lost rhythmicity with age (Figure 5A and **Table S6**)
Genes (163): ACOT7, ACSL5, ACTA2, ACVR2B, ADAMTS15, ADGRL1, ADIPOQ, ADRA2B, ADRB3, AGTR1, AGTRAP, AK5, ANAPC4, APEX1, APH1A, APLN, APOL6, ATP1A2, ATR, AVPR1A, BAG3, BAIAP2, BBC3, BCAR3, BCO2, BHLHE40, BLM, BMAL1, BOD1, BORA, CALR, CANX, CAV1, CCK, CCNC, CCND1, CD163, CDC7, CDH11, CDK18, CDK8, CDKN1A, CEBPA, CHMP4C, CHRNA7, CLDN1, CLOCK, COL6A6, COMT, CPLX2, CPT1A, CSGALNACT1, CYP27A1, CYP46A1, DAB2, DDC, DDR1, DHRS3, DKK2, DNAJB1, DNAJB2, DNAJC3, DNM1L, EARS2, ECHDC1, EIF2B5, ENTPD7, EPHB3, ESR1, EXOC6, FASN, FGF10, FGF9, FGFR3, FGFRL1, FMO4, FOXO1, FSCN1, FZD2, GGT6, GLDC, GLUL, GNAI1, GRIP1, GSN, H1-0, HEXD, HK2, HNF1A, HNRNPC, HP, HSP90AA1, HSP90AB1, HSPA8, HSPB1, HTRA1, IDI1, IGFBP1, IL15RA, INHBB, INPP5B, INPP5K, IRAK2, ITGB6, KPNA4, L3HYPDH, LCLAT1, LDAH, LEP, LPAR2, LRAT, LTBR, MAP2K6, MAP3K5, MAPK12, MAPK14, MECP2, MGLL, MPPE1, MSMO1, MTHFD1L, MVK, MYH14, NCK2, NDUFV3, NMRK1, NOCT, NOX4, NPR2, NT5E, PCYT2, PDGFC, PI4K2B, PIK3CA, PKLR, PLAU, PLCL2, PNPLA3, POLR2B, POR, PPOX, PPP1R3C, PPP2R1B, PRKAR2A, PRKAR2B, PTGIS, RHOBTB1, RHOD, RORC, RSAD2, SDC2, SELENOT, SGK1, SH2B3, SLC27A3, SRD5A1, SULT1C2, TAF6L, TDRD7, TUBA4A, TUBA8, TXNRD2, VEGFC

Column: NIHMS1870531-supplement-8.xlsx-AgedIPA-Unnamed_6
Caption: as AMPK, PI3K/AKT, and unfolded protein response lost rhythmicity with age (Figure 5A and **Table S6**)
Genes (141): ACSL5, ADAMTS5, ADRA2B, AEBP2, AGTR1, ALAS1, AOC3, APEX1, ATR, BLM, CA3, CAV1, CCND1, CD1D, CDC14B, CDC42EP3, CDK18, CDK20, CDKN1A, CEBPA, CEBPG, CENPC, CHRNA2, CHRNA7, CIART, CLDN1, CLDN10, CLOCK, CMPK2, COL13A1, CPT1A, DES, DKK2, DLL4, DNAJB1, DNAJB2, DNAJB4, DNM1L, EFNA1, EGLN3, EIF2B5, ELAVL1, EPHB3, EPM2A, EPRS1, ESR1, FAM20B, FDFT1, FGF10, FGF9, FGFR3, FGFRL1, FLOT2, FOXO1, FZD2, GABRA3, GCLC, GJB2, GNAI1, GSN, H1-0, HIF3A, HNF1A, HNRNPD, HP, HSP90AA1, HSP90AB1, HSP90B1, HSPA4, HSPB1, HTRA3, IGFBP4, IL15RA, INPP5B, INPP5K, IPMK, IRAK2, ITGB6, LEP, LIPA, LPAR6, LPIN1, LRAT, MAF, MAP2K6, MAP3K5, MAPK12, MAPK14, MERTK, MPPE1, MPPED2, MSMO1, NCK2, NCOA4, NDEL1, NEIL2, NOX4, NPR2, NT5C2, OPLAH, PARP10, PDGFC, PDIA6, PIK3CA, PIP4K2C, PKLR, PLCL2, PMVK, PNP, PNPLA3, POLR2B, POR, PPARG, PPP1R3C, PPP2R1B, PRKAG3, PRKAR2A, PRKAR2B, PRKN, PRP4K, PTPN1, RBP4, RDH10, RHOBTB1, RHOD, RHOU, RPS6KB2, SDC2, SH3GL2, SLC27A3, SLC2A4, SOCS7, SULT1C2, TFPI2, TP53BP2, TUBA4A, TUBA8, TXNRD3, UBQLN1, WWP2, YWHAB

Column: NIHMS1870531-supplement-8.xlsx-AgedIPA-Unnamed_7
Caption: as AMPK, PI3K/AKT, and unfolded protein response lost rhythmicity with age (Figure 5A and **Table S6**)
Genes (118): ADRB3, APEX1, BAIAP2, BBC3, BHLHE40, BMAL1, CCND1, CDH11, CDK8, CDKN1A, CEBPA, CEBPG, CENPE, CHRNA7, CIRBP, CLDN1, CLDN10, CLDN12, CLOCK, COL13A1, COL6A6, CPT1A, CTPS1, DKK2, DLL4, DNAJB2, DNAJB4, DNAJB6, DTX4, DUSP12, EPHB3, ESR1, FARSA, FASN, FGF10, FGF9, FGFR3, FGFRL1, FOXO1, FZD2, GABRA3, GCLC, GNAI1, GRIP1, GSN, HK2, HNF1A, HP, HSP90AA1, HSP90AB1, HSP90B1, HSPA5, HSPB1, IGFBP6, IL17RB, INPP5K, IRAK2, ITGB6, KCNMA1, KDM5A, KLF11, LEP, LPAR2, LPAR6, LTBR, MAP2K6, MAP3K5, MAPK12, MAPK14, MAPKAPK2, MGLL, MPPED2, MVK, NADSYN1, NCK2, NCOA4, NECTIN3, NEK7, NPR2, NR1H3, NT5E, PARD6A, PARP10, PCK1, PDE12, PDGFC, PIK3CA, PLCL2, PLPPR4, PNPLA3, PNPLA7, POLB, PPP2R1B, PRKAG3, PRKAR2A, PRKAR2B, RASGRP2, RFC5, RHOBTB1, RHOD, RHOU, RPS6KB2, SDC4, SEMA4D, SLC25A13, SLC2A4, SNRNP70, SOCS7, SPRY1, TUBA4A, TUBA8, TUBB2A, TXNRD2, UNC5C, VEGFC, WEE1, WWTR1, YWHAG

Column: NIHMS1870531-supplement-8.xlsx-AgedIPA-Unnamed_8
Caption: as AMPK, PI3K/AKT, and unfolded protein response lost rhythmicity with age (Figure 5A and **Table S6**)
Genes (108): AGTR1, AK4, CAV1, CBX7, CCND1, CDKN1A, CLDN10, CLDN12, CLDN8, CLOCK, CMPK2, COQ8A, DCAF6, DES, DNAJB1, DNAJB4, DNAJB6, DNAJC3, DUSP9, EDNRB, EFNA1, ENTPD7, ESR1, FABP4, FASN, FGF9, FGFR3, FOXO1, FZD2, GLUL, GNAI1, GRIP1, GSN, GSR, HEY1, HNF1A, HSP90AA1, HSP90AB1, HSP90B1, HSPA8, HSPB1, IGFBP1, IL17RB, INPP5B, IRAK2, ITGB6, KLF11, LARS1, LEP, LPAR6, MAF, MAP2K6, MAP3K5, MAPK12, MAPK14, MAPKAPK2, MYH14, NAMPT, NCK2, NEK2, NFIL3, NOX4, NPR2, NRBF2, PARN, PCK1, PDE12, PDE9A, PDGFC, PIK3CA, PIP4K2C, PKLR, PLCL2, PMVK, PNPLA3, PPARG, PPP1R3C, PPP2R1B, PRKAG3, PRKAR2A, PRKAR2B, PTGES3, PTPN1, RBP4, RDH10, RFC5, RHOBTB1, RHOD, RHOU, RORC, SELENOT, SIGIRR, SMAD7, SOCS7, TFRC, TNFRSF21, TOMM20, TUBA8, TUBB2A, TUBB4B, TXNL4A, TXNRD3, UBE2G2, UBE2I, VEGFC, VIPR1, WEE1, YWHAB

Column: NIHMS1870531-supplement-8.xlsx-AgedIPA-Unnamed_9
Caption: as AMPK, PI3K/AKT, and unfolded protein response lost rhythmicity with age (Figure 5A and **Table S6**)
Genes (99): AK5, APEX1, AVPR1A, CCND1, CDK18, CLDN12, CLDN8, CPT1A, CRY1, DDX5, DNAJB2, DNAJB6, DNAJC3, DNAJC6, EDNRB, EPHB3, EPM2A, ESR1, FABP4, FAM20B, FGFR3, FGFRL1, FZD2, GNAI1, HNF1A, HSF1, HSP90AA1, HSP90AB1, HSP90B1, HSPA4, HSPA8, HTRA1, IGFBP1, IGFBP4, INPP5B, INPP5K, IRAK2, ITGB6, LEP, MAF, MAP2K6, MAP3K5, MAPK12, MAPK14, MERTK, MGLL, MKNK2, MMP15, MYH14, NCK2, NCOA4, NMRK1, NOX4, NPR2, NR1H3, PARD6A, PCK1, PDE12, PDE9A, PDGFC, PDXK, PI4K2A, PIK3CA, PIP4K2C, PKLR, PLCL2, PLK3, PNPLA3, POLR2B, PPARD, PPARG, PPP1R3C, PPP2R1B, PRKAG3, PRKAR2A, PRKAR2B, PRSS23, RBP4, RHOBTB1, RHOD, RHOU, RORC, RPS6KB2, SCD, SEMA4D, SLC27A3, SLC2A2, SMAD7, SMARCD3, SOCS7, SOSTDC1, TUBA4A, TUBB2A, TUBB4B, UBE2I, VEGFC, XRCC1, YWHAB, YWHAG

Column: NIHMS1870531-supplement-8.xlsx-AgedIPA-Unnamed_10
Caption: as AMPK, PI3K/AKT, and unfolded protein response lost rhythmicity with age (Figure 5A and **Table S6**)
Genes (84): AVPR1A, CCND1, CDK20, CDKN1A, CLDN8, COL13A1, CPSF6, CRY2, DNAJB4, DNAJC3, DNAJC6, EDNRB, EIF2B5, FABP7, FGFRL1, FKBP4, FOXO1, FZD2, GNAI1, HSF1, HSP90AA1, HSP90AB1, HSP90B1, HSPA4, HSPA5, IGFBP6, IL17RB, INPP5K, IPMK, ITGB6, LEP, MAP2K6, MAP3K5, MAPK12, MAPK14, MAPKAPK2, MERTK, MMP15, MPPE1, MTMR2, MYH14, NAP1L4, NCK2, NDUFV3, NOX4, NT5E, PARD6A, PDE9A, PDGFC, PIK3CA, PKLR, PLCL2, PLIN1, PPARG, PPP1R3C, PPP2R1B, PRKAR2A, PRKAR2B, PRP4K, PRSS8, PTGES3, RBP4, RDX, RFC5, RHOBTB1, RHOD, RHOU, RPS6KB2, SCN2B, SDC2, SLC25A42, SLC2A4, SLC9A3, SOCS7, SREBF1, TARS1, TUBA8, TUBB4B, TWF1, VEGFC, VIPR1, YWHAB, YWHAG, ZYX

Column: NIHMS1870531-supplement-8.xlsx-AgedIPA-Unnamed_11
Caption: as AMPK, PI3K/AKT, and unfolded protein response lost rhythmicity with age (Figure 5A and **Table S6**)
Genes (84): CCND1, CDK8, CDKN1A, COL6A6, DBP, DNAJB6, DNAJC6, EDNRB, ESR1, FGF10, FGFR3, FKBP5, FMO4, FOXO1, FZD2, GNAI1, H1-0, HBP1, HNF1A, HSF1, HSP90AA1, HSP90AB1, HSP90B1, HSPA4, HSPA5, HSPA8, IL15RA, IPMK, IRAK2, LEP, MAP2K6, MAP3K5, MAPK12, MAPK14, MAPKAPK2, MMP15, MPPED2, MTMR2, MYH14, NCOA4, NECTIN3, NEK2, NFIL3, NOCT, NPR2, NR1H3, NR2F6, PARP10, PDGFC, PIK3CA, PIP4K2C, PLCL2, PNPLA3, PPARD, PPARG, PPP1R3C, PPP2R1B, PRKAG3, PRKAR2A, PRKAR2B, PRKN, RBP4, RDX, RHOBTB1, RHOD, RHOU, RHPN1, RPS6KB2, RUVBL2, SCD, SCNN1A, SGK1, SLC2A5, SMARCD3, SRD5A1, SREBF1, SUMO3, SYT12, TERF1, TP53BP2, TUBB2A, VEGFC, WEE1, YWHAG

Column: NIHMS1870531-supplement-8.xlsx-AgedIPA-Unnamed_12
Caption: as AMPK, PI3K/AKT, and unfolded protein response lost rhythmicity with age (Figure 5A and **Table S6**)
Genes (71): CDKN1A, CFTR, DNAJC3, DUSP9, EPHB3, EPHX1, FGF9, FOXO1, FZD2, GPR135, HSP90AB1, HSP90B1, HSPA5, HSPA8, HSPB1, IL17RB, IRAK2, ITGB6, LTBR, MAF, MAP2K6, MAPK12, MAPK14, MAPKAPK2, MKNK2, MMP15, MTMR2, MYH14, NAMPT, NOCT, NOX4, NUDT11, PCK1, PDE12, PDGFC, PIK3CA, PLAU, PLCL2, PNPLA3, POLR2B, PPP1R3C, PREX2, PRKAG3, PRKAR2A, PRKAR2B, PSMD11, RAE1, RASGRP2, RBP4, RDX, RHOD, RHOU, RPS6KB2, RTKN, SDC2, SLC16A1, SLC1A5, SLC27A3, SLC2A4, SLC2A8, SMAD7, SOCS7, SOX13, SULT1C2, THRA, TNFRSF21, TRAK1, TUBB4B, UBE2I, VEGFC, WEE1

Column: NIHMS1870531-supplement-8.xlsx-AgedIPA-Unnamed_13
Caption: as AMPK, PI3K/AKT, and unfolded protein response lost rhythmicity with age (Figure 5A and **Table S6**)
Genes (65): CHRNA2, DNAJC6, EDNRB, ERP29, FBXL3, FGF9, FGFR3, FOXO1, GNAI1, GPR135, GPR160, HNF1A, HP, HSF1, HSP90B1, HSPA13, HSPA8, INPP5B, ITGB6, LEP, MAP2K6, MAPK12, MAPK14, MAPKAPK2, MMP15, MTMR2, MYH14, NECTIN3, NFIC, NOCT, NR1H3, NUDT11, PARD6A, PDE9A, PDGFC, PIK3CA, PIP4K2C, PLCL2, PNRC1, POLR2B, PPARD, PPP2R1B, PRKAR2A, PRKAR2B, PRP4K, RBM38, RBP4, RDX, RHOBTB1, RHOU, RPS6KB2, SDC4, SLC10A2, SLC16A1, SLC2A2, SMAD7, SOX17, SULT1C2, TFRC, THRSP, TUBA4A, TXNRD2, VEGFC, XRN1, YWHAB

Column: NIHMS1870531-supplement-8.xlsx-AgedIPA-Unnamed_14
Caption: as AMPK, PI3K/AKT, and unfolded protein response lost rhythmicity with age (Figure 5A and **Table S6**)
Genes (59): CHRNA7, FGFR3, FGFRL1, FKBP5, FOXO1, FZD2, GNAI1, GPR135, GPR160, GPR19, HNRNPD, HSP90AA1, HSP90B1, HSPA13, HSPA4, INPP5K, LEP, LPIN1, MAP2K6, MAP3K5, MAPK12, MAPK14, MPPE1, NCK2, NECTIN3, NUDT11, PALS1, PDGFC, PI4K2A, PIK3CA, PLPPR4, PPARD, PPARG, PRKAG3, PRKAR2A, PRKAR2B, PRKN, PSMD11, PTGES3, PTPN1, RDX, RHOBTB1, RHOD, RORC, SGK1, SH3GL2, SLC10A2, SLC27A3, SLC2A2, SLC2A4, SREBF1, TIAM2, TSPAN4, TUBA8, TXNRD3, VEGFC, WWTR1, YWHAB, YWHAG

Column: NIHMS1870531-supplement-8.xlsx-AgedIPA-Unnamed_15
Caption: as AMPK, PI3K/AKT, and unfolded protein response lost rhythmicity with age (Figure 5A and **Table S6**)
Genes (53): CPT1A, FGFRL1, FZD2, GCLC, GNAI1, GPR160, GPR19, HSP90AA1, HSP90AB1, HSPA4, HSPA5, ITGB6, MAP2K6, MAPK12, MAPK14, MAPKAPK2, MKNK2, MPPED2, NAMPT, NOCT, PALS2, PARD6A, PDGFC, PI4K2A, PI4K2B, PIK3CA, PIP4K2C, PLCL2, PPARG, PPM1H, PRKAG3, PRKAR2A, PRKAR2B, PSMD11, RASGRP2, RHOD, RHOU, RPS6KB2, RUNX1T1, SDC4, SGK1, SIRT3, SLC1A5, SLC2A4, SOCS7, SREBF1, TAF6L, TFRC, TUBB2A, TWF1, UPP2, VEGFC, YWHAG

Column: NIHMS1870531-supplement-8.xlsx-AgedIPA-Unnamed_16
Caption: as AMPK, PI3K/AKT, and unfolded protein response lost rhythmicity with age (Figure 5A and **Table S6**)
Genes (45): ELAVL1, FOXO1, GNAI1, GPR19, GSR, HLF, HSP90AB1, HSP90B1, HSPA4, HSPA4L, HSPA8, ITGB6, LPAR2, MAP3K5, MAPK12, MAPK14, MMP15, NDRG1, NR1D1, PDE12, PDGFC, PI4K2B, PIK3CA, PPP1R16B, PPP2R1B, PRKAG3, PRKAR2A, PRKAR2B, RBP4, RDX, RHOU, RPS6KB2, SCNN1A, SIRT3, SIRT7, SLC16A1, SULT1C2, TUBA4A, TUBB4B, VEGFC, VIPR1, WIPI1, WWTR1, YWHAB, ZYX

Column: NIHMS1870531-supplement-8.xlsx-AgedIPA-Unnamed_17
Caption: as AMPK, PI3K/AKT, and unfolded protein response lost rhythmicity with age (Figure 5A and **Table S6**)
Genes (37): EPM2A, FZD2, GPR135, HSF1, HSP90B1, HSPA4, HSPA4L, HSPA5, HSPB1, LPAR2, LPAR6, MAP2K6, MAPK14, NDUFV3, NOX4, PDE9A, PER2, PIK3CA, PIP4K2C, PLCL2, PPP1R3C, PPP2R1B, PRKAR2A, PRKAR2B, RBP4, RDH10, RHOBTB1, SCARA5, SGK1, SLC29A1, SLC2A2, STXBP6, THRA, TUBA8, VEGFC, WIPI2, YWHAG

Column: NIHMS1870531-supplement-8.xlsx-AgedIPA-Unnamed_18
Caption: as AMPK, PI3K/AKT, and unfolded protein response lost rhythmicity with age (Figure 5A and **Table S6**)
Genes (32): FASN, GPR160, HERPUD1, HNF1A, HSPA5, HSPA8, IL15RA, LEP, LPAR6, MAP2K6, MAP3K5, MAS1, NOX4, NR1H3, PDGFC, PIP4K2C, PLCL2, PLIN1, PLPPR4, PPP2R1B, PRKAR2A, PRKAR2B, RHOBTB1, RHOD, RING1, SDC4, SLC2A4, SMAD7, SREBF1, SYT11, TUBA4A, TUBB2A

Column: NIHMS1870531-supplement-8.xlsx-AgedIPA-Unnamed_19
Caption: as AMPK, PI3K/AKT, and unfolded protein response lost rhythmicity with age (Figure 5A and **Table S6**)
Genes (34): FOXO1, GPR19, HSP90AA1, HSPA4, HSPA8, HSPB1, IL17RB, ITGB6, MAPK12, MAS1, MED13, MKNK2, PCK1, PDCD4, PDGFC, PIK3CA, PLPPR4, PPARG, PPM1H, PPP1R3C, PPTC7, PRKAR2B, PTGES3, RHOD, RHOU, RPS6KB2, SAFB, SLC2A5, SMAD7, SMARCD3, SYT12, TUBA8, TUBB4B, VEGFC

Column: NIHMS1870531-supplement-8.xlsx-AgedIPA-Unnamed_20
Caption: as AMPK, PI3K/AKT, and unfolded protein response lost rhythmicity with age (Figure 5A and **Table S6**)
Genes (31): GNAI1, HSP90AB1, HSPA5, HSPB1, HSPH1, ITGB6, LPAR2, MAP2K6, MAPK14, MAS1, MMP15, NFIL3, PDGFC, PGK1, PIK3CA, PPM1H, PPP1R16B, PRKAR2A, PRUNE1, RHOD, RHOU, RORC, RUNX1T1, SLC2A8, SULT1C2, THBS4, TUBB2A, VEGFC, YWHAB, ZBTB16, ZYX

Column: NIHMS1870531-supplement-8.xlsx-AgedIPA-Unnamed_21
Caption: as AMPK, PI3K/AKT, and unfolded protein response lost rhythmicity with age (Figure 5A and **Table S6**)
Genes (24): HSP90B1, HSPA8, HSPH1, INSIG1, KCNMA1, LEP, LPAR6, MAPK12, MYH14, NDUFV3, NPR2, PIK3CA, PLCL2, PPARG, PPP1R16B, PPP1R3C, PRKAG3, PRKAR2B, PTPN1, RPS6KB2, SDC2, SLC2A4, TUBB4B, YWHAG

Column: NIHMS1870531-supplement-8.xlsx-AgedIPA-Unnamed_22
Caption: as AMPK, PI3K/AKT, and unfolded protein response lost rhythmicity with age (Figure 5A and **Table S6**)
Genes (20): IL15RA, MAF, MAP2K6, MAP3K5, MAPK12, MAPK14, NR1D1, PDGFC, PIK3CA, POLR2B, PPARG, PPP1R3C, PPP2R1B, PRKAR2A, PRKN, PTP4A1, SCNN1A, SEMA4D, SLC2A2, SREBF1

Column: NIHMS1870531-supplement-8.xlsx-AgedIPA-Unnamed_23
Caption: as AMPK, PI3K/AKT, and unfolded protein response lost rhythmicity with age (Figure 5A and **Table S6**)
Genes (18): IL17RB, MAP2K6, MAP3K5, MAPK14, MMP15, NR1D2, PDIA6, PIK3CA, PIP4K2C, PPP2R1B, PPTC7, PRKAR2A, PRKAR2B, PSMD11, PTPN1, SIRT3, SLC2A4, SLIT2

Column: NIHMS1870531-supplement-8.xlsx-AgedIPA-Unnamed_24
Caption: as AMPK, PI3K/AKT, and unfolded protein response lost rhythmicity with age (Figure 5A and **Table S6**)
Genes (18): MAP3K5, MAPK12, NOX4, PER1, PIK3CA, PLCL2, PNPLA3, PPARG, PPTC7, PRKAR2B, PRUNE1, PTPRA, RHOBTB1, SIRT7, SLC2A5, TUBA4A, UBE2G2, VEGFC

Column: NIHMS1870531-supplement-8.xlsx-AgedIPA-Unnamed_25
Caption: as AMPK, PI3K/AKT, and unfolded protein response lost rhythmicity with age (Figure 5A and **Table S6**)
Genes (17): MAPK14, PDGFC, PER2, POLR2B, PPM1H, PRUNE1, PTPN1, PTPRU, RHOBTB1, RHOD, RPS6KB2, SCNN1A, SLC2A8, SLC52A2, SREBF1, TUBA8, UBE2I

Column: NIHMS1870531-supplement-8.xlsx-AgedIPA-Unnamed_26
Caption: as AMPK, PI3K/AKT, and unfolded protein response lost rhythmicity with age (Figure 5A and **Table S6**)
Genes (20): MAPKAPK2, MAS1, NDUFV3, PER3, PIK3CA, PPP2R1B, PRKAG3, PTPN1, RHOD, RHOU, SCARA5, SGK1, TNS2, TOMM20, TUBA4A, TUBB2A, UBXN4, USP2, VEGFC, VIPR1

Column: NIHMS1870531-supplement-8.xlsx-AgedIPA-Unnamed_27
Caption: as AMPK, PI3K/AKT, and unfolded protein response lost rhythmicity with age (Figure 5A and **Table S6**)
Genes (15): MKNK2, MPPE1, PCK1, PLAU, PLCL2, PRKAG3, PRKAR2A, RHOU, SLC52A2, SMAD7, STIP1, TUBA4A, TUBA8, TUBB4B, YWHAB

Column: NIHMS1870531-supplement-8.xlsx-AgedIPA-Unnamed_28
Caption: as AMPK, PI3K/AKT, and unfolded protein response lost rhythmicity with age (Figure 5A and **Table S6**)
Genes (13): MPPE1, MPPED2, PIK3CA, PRKAG3, PRKAR2A, PRKAR2B, PRKN, RPS6KB2, TUBA8, TUBB2A, UNC5C, VIPR1, YWHAG

Column: NIHMS1870531-supplement-8.xlsx-AgedIPA-Unnamed_29
Caption: as AMPK, PI3K/AKT, and unfolded protein response lost rhythmicity with age (Figure 5A and **Table S6**)
Genes (10): MPPED2, PDE12, PLAU, PRKAR2A, PRKAR2B, RPS6KB2, SIRT3, TUBB4B, VEGFC, ZBTB14

Column: NIHMS1870531-supplement-8.xlsx-AgedIPA-Unnamed_30
Caption: as AMPK, PI3K/AKT, and unfolded protein response lost rhythmicity with age (Figure 5A and **Table S6**)
Genes (8): PDE12, PDE9A, POLR2B, PRKAR2B, SLC2A4, SMAD7, VEGFC, WWTR1

Column: NIHMS1870531-supplement-8.xlsx-AgedIPA-Unnamed_31
Caption: as AMPK, PI3K/AKT, and unfolded protein response lost rhythmicity with age (Figure 5A and **Table S6**)
Genes (7): PDE9A, PIK3CA, PPARG, RORC, SMARCD3, TFRC, VIPR1

Column: NIHMS1870531-supplement-8.xlsx-OldIPA-Unnamed_4
Caption: as AMPK, PI3K/AKT, and unfolded protein response lost rhythmicity with age (Figure 5A and **Table S6**)
Genes (106): ACKR3, ACP6, ACSL1, ADAMTS15, ADIPOR2, AGTR1, AGTRAP, AHCYL2, AK4, ALK, ALS2, AMT, APOL6, AQP8, ARHGAP26, ARHGEF19, ATP2A2, ATP6V0E2, BHLHE40, BMAL1, BOD1, C6, CACNA1D, CALR, CAV1, CCN2, CD200, CDC25A, CEMIP2, CES1, CGN, CLDN10, COL13A1, COMT, COPG2, COQ8A, CYP26B1, DCN, DDC, DHRS3, DHTKD1, DNAJC6, DTX4, ECI2, EFNB3, ERBB3, F13A1, FABP7, FCGR2B, FECH, FLT3LG, FMO4, GABARAPL1, GADD45A, GJB2, GLUL, GPT2, GRIN3A, GSTM1, GSTM4, H1-0, HDAC11, HMOX1, HP, HSP90AB1, HTRA3, IL33, INPP5B, ITGA6, ITGB6, MAP2K6, MAP3K5, MAPK12, MAPKAPK2, MTHFR, MTR, NMNAT1, NOCT, NR2F6, NT5C2, PARP10, PCYT1A, PDE9A, PI4K2A, PNP, PNPLA3, PPARD, PPP2R1B, PRKAG3, PSMD11, PTGR1, RCOR1, RFC3, RHOBTB1, RHPN2, RORC, SAT2, SEPHS2, SERPINF1, SGK1, SHMT1, SLC16A1, SRD5A1, SULT1C2, TLN2, TUBB2A

Column: NIHMS1870531-supplement-8.xlsx-OldIPA-Unnamed_5
Caption: as AMPK, PI3K/AKT, and unfolded protein response lost rhythmicity with age (Figure 5A and **Table S6**)
Genes (86): ACSL5, ADAMTS2, ADGRF1, AK7, ATP2A2, ATP6V1G2, AVPR1A, BCAP31, BHLHE40, BMAL1, C6, CACNA1D, CALR, CAV1, CCN2, CD163, CDC25A, CLDN10, COL27A1, COPG2, DDC, DDX1, DHRS3, DNAJA4, EEF1AKMT1, ERBB3, FCGR2B, FMO4, GADD45A, GJB2, GLUL, GRIN3A, GSTM1, GSTM4, H1-0, HDAC11, HMOX1, HSP90AB1, IGFBP4, IL33, IL5RA, INPP5B, ITGA6, ITGA8, ITGB6, JAM3, LRAT, LRRC8B, MAP2K6, MAP3K5, MAPK12, MAPKAPK2, MERTK, MTR, NFIL3, NMNAT1, NMRK1, NT5E, PARP10, PCYT1A, PDE9A, PITX2, PNPLA3, PNPO, PPARG, PPP2R1B, PRKAG3, PRKN, PSMD11, PTGR3, RBP4, RDH10, RFC3, RHOBTB1, RORC, SERPINA3, SERPINE1, SGK1, SLC2A2, SLC6A4, SULT1C2, THBD, TLN2, TUBB6, UST, WEE1

Column: NIHMS1870531-supplement-8.xlsx-OldIPA-Unnamed_6
Caption: as AMPK, PI3K/AKT, and unfolded protein response lost rhythmicity with age (Figure 5A and **Table S6**)
Genes (78): ADIPOR2, AGTR1, CACNA1D, CALR, CAV1, CCN2, CD163, CDC25A, CLDN10, COL13A1, COL6A5, DCAF6, DNAJC6, ECI2, EFNB3, EPB41, FLT3LG, FTSJ1, GABARAPL1, GLUL, GRIN3A, GSTM1, GSTM4, HDAC11, HMOX1, HP, HSP90AB1, IGFBP6, IL33, IL5RA, INPP5B, ITGA6, ITGA8, ITGB6, KDELR2, LRAT, MAP2K6, MAP3K5, MAPK12, MAPKAPK2, NFIL3, NME4, NMNAT1, NMRK1, NOCT, PDE9A, PI4K2A, PITX2, PNP, PNPLA3, PPARD, PPARG, PPP2R1B, PRKAG3, PRKN, PSMD11, PTGR1, RBP4, RCOR1, RDH10, RFC3, RHOBTB1, RORC, SAT2, SERPINF1, SFRP5, SGK1, SHMT1, SLC2A2, SLC39A14, SLC9A3, SOSTDC1, SRD5A1, THBD, THBS3, TOMM20, TUBB2A, WT1

Column: NIHMS1870531-supplement-8.xlsx-OldIPA-Unnamed_7
Caption: as AMPK, PI3K/AKT, and unfolded protein response lost rhythmicity with age (Figure 5A and **Table S6**)
Genes (64): ARHGEF19, AVPR1A, CACNA1D, CIART, COL27A1, DYNC1LI1, FABP7, FECH, FKBP4, GADD45A, GRIN3A, GSTM1, GSTM4, HDAC11, HMOX1, HSP90AB1, IL33, INPP5B, ITGA6, ITGA8, ITGB6, JAM3, LSM6, MAP2K6, MAP3K5, MAPK12, MAPKAPK2, MAPKAPK5, MTMR4, MTR, NDEL1, NME4, NMRK1, NR1D1, NT5C2, PDE9A, PDIA6, PNPLA3, PPARD, PPARG, PPM1H, PPP2R1B, PRKAG3, PSMD11, PTGR3, RBP4, RFC3, RHOBTB1, SAT2, SCARA5, SERPINE1, SERPINF1, SFRP5, SGK1, SLC16A1, SLC25A42, SLC2A2, SLC2A5, SUV39H2, THBS4, TLN2, TNNC1, TUBB6, WEE1

Column: NIHMS1870531-supplement-8.xlsx-OldIPA-Unnamed_8
Caption: as AMPK, PI3K/AKT, and unfolded protein response lost rhythmicity with age (Figure 5A and **Table S6**)
Genes (48): AVPR1A, CACNA1D, COL6A5, CRY1, FCGR2B, FMO4, GSTM4, H1-0, HDAC11, HMOX1, HP, HSP90AB1, IL33, INPP5B, ITGA6, ITGA8, ITGB6, JAM3, MAP2K6, MAP3K5, MAPK12, MAPKAPK2, MERTK, NFIC, NOCT, NT5E, PDIA6, PER2, PPARD, PPARG, PPP2R1B, PRKAG3, PRPF3, PTPN21, RBP4, RDH10, RHOBTB1, RORC, SERPINE1, SFRP5, SGK1, SLC16A1, SLC2A5, SUV39H2, THBD, TLN2, TUBB2A, USP2

Column: NIHMS1870531-supplement-8.xlsx-OldIPA-Unnamed_9
Caption: as AMPK, PI3K/AKT, and unfolded protein response lost rhythmicity with age (Figure 5A and **Table S6**)
Genes (32): CRY2, GSTM1, HMOX1, HP, HSP90AB1, IGFBP4, IL5RA, ITGA8, ITGB6, JAM3, MAP2K6, MAP3K5, MAPK12, MAPKAPK5, NR2F6, NUDT2, PARP10, PNPLA3, PPARG, PPP2R1B, PRKAG3, PTPRK, RHOBTB1, SERPINF1, SLC2A2, SULT1C2, SUMO3, TNNC1, TUBB2A, TUBB6, UPP2, WT1

Column: NIHMS1870531-supplement-8.xlsx-OldIPA-Unnamed_10
Caption: as AMPK, PI3K/AKT, and unfolded protein response lost rhythmicity with age (Figure 5A and **Table S6**)
Genes (29): DBP, GSTM4, HERPUD1, HSP90AB1, IL5RA, ITGA6, ITGB6, JAM3, MAP2K6, MAP3K5, MAPK12, MAPKAPK2, NDRG1, NTN4, PI4K2A, PPARG, PPM1H, PPP2R1B, PRKAG3, PTPRU, RBP4, SERPINE1, SLC2A5, SLC39A14, SLC51A, TLN2, TUBB2A, TUBB6, UST

Column: NIHMS1870531-supplement-8.xlsx-OldIPA-Unnamed_11
Caption: as AMPK, PI3K/AKT, and unfolded protein response lost rhythmicity with age (Figure 5A and **Table S6**)
Genes (21): GRIN3A, HMOX1, ITGA8, MAP2K6, MAP3K5, MAPK12, MAPKAPK5, PDE9A, PPARG, PPM1H, PPP2R1B, PRKAG3, RBP4, RDH10, RHOBTB1, SLC29A1, SLC51A, SLIT2, SULT1C2, TSPAN4, TUBB6

Column: NIHMS1870531-supplement-8.xlsx-OldIPA-Unnamed_12
Caption: as AMPK, PI3K/AKT, and unfolded protein response lost rhythmicity with age (Figure 5A and **Table S6**)
Genes (15): HLF, HSP90AB1, IL33, ITGB6, MAP3K5, MAPK12, PPARG, PPP2R1B, PRKN, SERPINA3, SLC2A2, TOMM20, TUBB2A, UST, ZBTB16

Column: NIHMS1870531-supplement-8.xlsx-OldIPA-Unnamed_13
Caption: as AMPK, PI3K/AKT, and unfolded protein response lost rhythmicity with age (Figure 5A and **Table S6**)
Genes (9): MAP2K6, MAPK12, PPARG, PRKAG3, RHOBTB1, SERPINE1, SULT1C2, TUBB2A, TUBB6

Column: NIHMS1870531-supplement-8.xlsx-OldIPA-Unnamed_14
Caption: as AMPK, PI3K/AKT, and unfolded protein response lost rhythmicity with age (Figure 5A and **Table S6**)
Genes (9): MAP3K5, MAPK12, NFIL3, PPP2R1B, RHOBTB1, SERPINE1, SERPINF1, TUBB6, UST

Column: NIHMS1870531-supplement-8.xlsx-OldIPA-Unnamed_15
Caption: as AMPK, PI3K/AKT, and unfolded protein response lost rhythmicity with age (Figure 5A and **Table S6**)
Genes (7): MAPK12, NR1D1, PNPLA3, SERPINE1, SGK1, STIP1, SULT1C2

Column: NIHMS1870531-supplement-8.xlsx-OldIPA-Unnamed_16
Caption: as AMPK, PI3K/AKT, and unfolded protein response lost rhythmicity with age (Figure 5A and **Table S6**)
Genes (5): MAPKAPK2, NR1D2, SCARA5, TSC22D3, UST

Column: NIHMS1870531-supplement-9.xlsx-Young_GTN_IPA-Unnamed_4
Caption: to the hallmarks of aging, such as protein homeostasis and senescence (Figure 6A and **Table S7**)
Genes (143): ACAT2, ACIN1, ACSF2, ACTB, ACVR1, ADAMTS15, ADAMTS5, ADH1C, ADRA1A, ADRB2, AGPAT5, AGT, AHCTF1, AIP, AKAP1, AKR1B1, AKT1S1, ALDH9A1, ANXA5, APEX1, AQP7, ARF4, ARHGAP22, ATF1, ATP6V1G1, ATR, BCL10, BCL9, BDP1, BIRC3, BMAL1, BMP2, BPNT1, BRCA2, CALR, CASP8, CASP9, CCL11, CDC25B, CDC42EP2, CDIPT, CDK6, CDKN1A, CEPT1, CETN2, CHAC1, CHST12, CLK3, CMPK2, CNTFR, COL15A1, COL5A3, COPS5, CPLX2, CPSF6, CPT1A, CRCP, CSAD, CTBP1, CTNNB1, CXCL12, CYGB, DARS1, DHRS3, DLL1, DNAJA1, DOK7, DUSP8, DVL2, DYRK1B, E2F3, EBF1, EFNA1, EIF2B3, ERBB3, EXOSC9, FADS1, FGF11, FGF2, FMO2, FOXO1, FYN, GAB1, GAPDH, GCK, GLI1, GLUL, GNA13, GRINA, GTF2H3, HEXA, HMGA1, IFI35, IFNAR2, IP6K3, IRAK3, ITPK1, JAK2, JAK3, KDR, KLF9, KPNA2, LANCL1, LATS2, MAF, MAP2K2, MAT2A, MMP14, MRAS, MSH6, MTHFR, NCK2, NR2F2, NT5C3A, NUB1, OAT, PDE3A, PGM3, PIK3CD, PLA2R1, PLCB4, PNPLA3, PPP1R14A, PPP3R1, PRKAA1, PRKAR1A, PTGES3, REL, SEPSECS, SERPINE1, SF3B1, SLC27A3, SNTA1, SQLE, SRM, STAT5A, SYNJ1, TGFB3, TM7SF2, TPK1, TRIM24, TXNRD2, XYLT1
